Paper: PMC9394011
Source: Rummagene, which extracts columns of genes from supplementary tables. Genes are given as human symbols even where the study used another organism, and not in the table's order.

Column: 12935_2022_Article_2642.nxml--Molecular_Markers
Caption: healthy control and GMB patients by miRNA chip technology. They have shown that miR-564-3p, miR-3**2**  Role of different exosomal microRNA in gliomaTCEAL7XRCC4CAV1Kir4.1, AQP-4CADM1Hbp1Prkar1aEZH2AGAP2CYP2J2COL18A1, THBS2,PTCH1 and PHD3RORA, PTEN–VEGFFOXA2c-MycCXCR4/SDF1, SHH, cyclin D, cyclin Aand E2F1NCOR1SLC31A1TERF2IPCDK6ATG12EGFR and NF-κBPTENDNM3
Genes (9): MET, PDGFRB, H3-3A, PTEN, CDK4, BRAF, NF1, MGMT, TERT

Column: 12935_2022_Article_2642.nxml--Target
Genes (17): XRCC4, CDK6, ATG12, EZH2, PTEN, NCOR1, VEGFA, SLC31A1, TCEAL7, MYC, AGAP2, FOXA2, CAV1, TERF2IP, DNM3, CADM1, CYP2J2
